Paper: PMC11208460
Source: Rummagene, which extracts columns of genes from supplementary tables. Genes are given as human symbols even where the study used another organism, and not in the table's order.

Column: DataSheet_2.xlsx-Table_S2-Unnamed_3
Genes (12): ACOXL, ANKRD55, C17orf67, CCNL2, FOXP1, GSDMB, OPRL1, PTPN2, RPL3, SLC12A5, STAT4, UBE2L3

Column: DataSheet_2.xlsx-Table_S3-Unnamed_3
Genes (14): ANKRD55, C17orf67, FOXP1, GSDMB, IL2RA, MAGI3, NPIPB6, OR5AP2, PTPN2, RPL3, SLC12A5, SPATA31F1, UBE2L3, ZNF831

Column: DataSheet_2.xlsx-Table_S5-Supplementary_Table_S5_The_mapping_gene_between_IBD_and_RA
Genes (85): ACAD10, ACAP3, ACOXL, ALDH2, ANKRD55, ANKRD65, APOBR, ATP2A1, ATXN2, ATXN2L, AURKAIP1, BCL2L11, BRAP, C17orf67, CCDC116, CCNL2, CCR6, CD19, CD40, CDC37, CEP43, CLN3, CPTP, DGKE, DVL1, EIF3C, EIF3CL, FBXL20, FDX2, FOXP1, GRB7, GSDMA, GSDMB, HECTD4, ICAM1, ICAM4, ICAM5, IL27, INTS11, KEAP1, LAT, LKAAEAR1, MAPKAPK5, MRPL20, MXRA8, NAA25, NCOA5, NEUROD2, NFATC2IP, NPIPB6, NPIPB7, NPIPB8, NPIPB9, NUPR1, OPRL1, PDE4A, PTPN11, PTPN2, PUSL1, RABEP2, RAVER1, RGS19, RIMBP3C, RNASET2, RPH3A, RPL3, RPL6, SBK1, SGF29, SH2B1, SH2B3, SLC12A5, SPNS1, STAT4, SULT1A1, SULT1A2, SYNGR1, TAS1R3, TCEA2, TRAFD1, TUFM, TYK2, UBE2L3, YDJC, ZGLP1

Column: DataSheet_2.xlsx-Table_S6-Unnamed_5
Genes (66): ACAD10, ACAP3, ACOXL, ANKRD55, APOBR, ATP2A1, ATXN2, ATXN2L, AURKAIP1, BCL2L11, BRAP, C17orf67, CCNL2, CD19, CD40, CDC37, CLN3, DGKE, DVL1, EIF3CL, FBXL20, FOXP1, GSDMA, GSDMB, HECTD4, ICAM5, IL27, INTS11, KEAP1, MRPL20, MXRA8, NAA25, NCOA5, NEUROD2, NPIPB6, NPIPB8, NPIPB9, NUPR1, OPRL1, PDE4A, PTPN11, PTPN2, PUSL1, RABEP2, RGS19, RNASET2, RPH3A, RPL3, RPL6, SBK1, SGF29, SH2B1, SH2B3, SLC12A5, SPNS1, STAT4, SULT1A1, SULT1A2, SYNGR1, TAS1R3, TCEA2, TRAFD1, TUFM, TYK2, UBE2L3, YDJC

Column: DataSheet_2.xlsx-Table_S7-Unnamed_5
Genes (80): ACAD10, ANKRD55, AP4B1, APOBR, ATP2A1, ATXN2, ATXN2L, BRAP, C17orf67, CCL21, CD19, CD40, CDC37, CLN3, DCLRE1B, DGKE, EIF3CL, FBXL20, FOXP1, GSDMA, GSDMB, HECTD4, HIPK1, ICAM5, IKZF1, IL27, IL2RA, KEAP1, MAGI3, NAA25, NCOA5, NEUROD2, NPIPB6, NPIPB8, NPIPB9, NUPR1, OLFML3, OR5AL1, OR5AP2, OR5AR1, OR5M1, OR5M10, OR5M11, OR5M3, OR5M9, OR5W2, OR8H2, OR8I2, OR8J1, OR8K1, OR8K3, OR8U1, OR8U3, OR9G1, PDE4A, PHTF1, PTPN11, PTPN2, PTPN22, RABEP2, RNASET2, RPH3A, RPL3, RPL6, RSBN1, SBK1, SGF29, SH2B1, SH2B3, SLC12A5, SPATA31F1, SULT1A1, SULT1A2, SYNGR1, TRAFD1, TUFM, TYK2, UBE2L3, YDJC, ZNF831

Column: DataSheet_2.xlsx-Table_S8-Supplementary_Table_S8_The_mapping_gene_between_UC_and_RA
Genes (97): ACAD10, ALDH2, ANKRD55, AP4B1, APOBR, ATP2A1, ATXN2, ATXN2L, BCL2L15, BRAP, C17orf67, CCDC116, CCL21, CCR6, CD19, CD40, CDC37, CEP43, CLN3, DCLRE1B, DGKE, EIF3C, EIF3CL, FBXL20, FDX2, FOXP1, GRB7, GSDMA, GSDMB, HECTD4, HIPK1, ICAM1, ICAM4, ICAM5, IKZF1, IL27, IL2RA, KEAP1, MAGI3, MAPKAPK5, NAA25, NCOA5, NEUROD2, NFATC2IP, NPIPB6, NPIPB7, NPIPB8, NPIPB9, NUPR1, OLFML3, OR5AP2, OR5AR1, OR5M1, OR5M10, OR5M11, OR5M3, OR5M8, OR5M9, OR5W2, OR8H1, OR8H2, OR8I2, OR8J1, OR8K1, OR8K3, OR8U1, OR8U3, OR9G1, PDE4A, PHTF1, PTPN11, PTPN2, PTPN22, RABEP2, RAVER1, RIMBP3C, RNASET2, RPH3A, RPL3, RPL6, RSBN1, SBK1, SGF29, SH2B1, SH2B3, SLC12A5, SPATA31F1, SULT1A1, SULT1A2, SYNGR1, TRAFD1, TUFM, TYK2, UBE2L3, YDJC, ZGLP1, ZNF831

Column: DataSheet_2.xlsx-Table_S9-Supplementary_Table_S9_The_mapping_gene_between_CD_and_RA
Genes (61): ACAD10, ACOXL, ALDH2, APOBR, ATP2A1, ATXN2, ATXN2L, BCL2L11, BRAP, CCDC116, CCR6, CDC37, CEP43, CLN3, EIF3C, EIF3CL, FDX2, HECTD4, ICAM1, ICAM4, ICAM5, IL27, IRF5, KEAP1, LKAAEAR1, MAPKAPK5, MMEL1, NAA25, NPIPB6, NPIPB7, NPIPB8, NPIPB9, NUPR1, OPRL1, PDE4A, PRXL2B, PTPN11, PTPN2, RAVER1, RGS19, RIMBP3C, RNASET2, RPL3, RPL6, SBK1, SGF29, SH2B1, SH2B3, SULT1A1, SULT1A2, SYNGR1, TCEA2, TNFRSF14, TNPO3, TRAFD1, TTC34, TUFM, TYK2, UBE2L3, YDJC, ZGLP1

Column: DataSheet_2.xlsx-Table_S10-Unnamed_5
Genes (46): ACAD10, ACOXL, APOBR, ATP2A1, ATXN2, ATXN2L, BCL2L11, BRAP, CDC37, CLN3, EIF3CL, HECTD4, ICAM5, IL27, IRF5, KEAP1, MMEL1, NAA25, NPIPB6, NPIPB8, NPIPB9, NUPR1, OPRL1, PDE4A, PRXL2B, PTPN11, PTPN2, RGS19, RNASET2, RPL3, RPL6, SBK1, SGF29, SH2B1, SH2B3, SULT1A1, SULT1A2, SYNGR1, TCEA2, TNPO3, TRAFD1, TTC34, TUFM, TYK2, UBE2L3, YDJC

Column: DataSheet_2.xlsx-Table_S16-Unnamed_5
Genes (50): ADCY3, APEH, ATG16L1, BACH2, CCL7, CCNY, CDKAL1, CUL1, DENND1B, FCGR2A, FOXP1, GALC, GPR35, HECTD4, HORMAD1, HORMAD2, IFNGR2, IL10, IL23R, INAVA, ITGA4, ITLN1, JAK2, KPNA7, LPP, NDFIP1, NOD2, OSMR, OTUD3, PLCG2, PRDM1, PTPN2, PUS10, RGS14, RMI2, RORC, SBNO2, SLC22A5, SMAD3, SNAPC4, STAT3, TNFSF15, TSPAN14, TYK2, UBE2L3, ZFP36L1, ZMIZ1, ZNF365, ZNF831, ZPBP2

Column: DataSheet_2.xlsx-Table_S17-Unnamed_5
Genes (53): ASH1L, ATG16L1, BACH2, BSN, CCL7, CD244, CDH13, CDKAL1, CREM, DENND1B, DNAJC27, FUT2, GALC, GCKR, HECTD4, IFNGR2, IL10, INAVA, IRGM, ITGA4, JAK2, KSR1, LACC1, LPP, LTBR, MMP9, NDFIP1, NOD2, PDK1, PLAU, PRDM1, PTPN2, PTPN22, PUS10, RFT1, RMI2, RSPO3, SBNO2, SLAMF8, SLC39A8, SMAD3, SNAPC4, SP140, SPATC1, STAT3, TNFSF15, TSPAN14, TYK2, UBE2L3, ZFP36L1, ZMIZ1, ZNF365, ZPBP2
